Paper: PMC10294024
Gene lists read by software from the paper's tables and supplementary files (Rummagene). Names were converted to human gene symbols, whatever the organism studied; row order is not kept.

Column: brc-2023-0018-0003-530584.nxml-Table_2-Mutated_gene
Genes (5): ATM, BRCA1, BRCA2, CHEK2, PALB2
